Paper: PMC7652948
Source: Rummagene, which extracts columns of genes from supplementary tables. Genes are given as human symbols even where the study used another organism, and not in the table's order.

Column: 41389_2020_281_MOESM5_ESM.xls-MeCP2_vs_Input_promoter-Unnamed_1
Caption: Dataset 2A
Genes (161): SHISA7, MMP28, NUP43, C12orf42, GLMP, CRADD, NDUFA1, SPRR1B, DDHD1, DLG3, BAGE, TUBA1A, ASB17, IST1, KLK3, MAGEA9B, PPP1R3E, CCL4L2, FANK1, FAM53C, CNNM1, OR52W1, PLS1, ALOX5, PEPD, METTL5, ARMCX4, NOX4, ZIK1, PPTC7, MYL5, MAGEB16, GCNT1, MRPL1, CDH16, GALNT12, GTPBP6, SS18L2, ANKRD34B, IDE, ATP1B4, OR2W1, GPR68, LSP1, RNF114, HLA-DRB1, R3HDM2, PDK1, SRRM2, NFE2, NALF1, YPEL2, ENDOV, KAZN, SYT7, ADAM21, LTN1, POLE2, LONRF1, SPEF2, RUBCNL, MAPK6, PGRMC2, H4C8, CNTNAP3B, SNRNP70, MIXL1, HNF4A, UBC, DHFR2, KCNJ11, CHCHD3, DEFA1B, ACRBP, SLC43A1, YJU2, ZNF329, CCDC200, H2AC15, FOXF1, SUPT20HL1, ADIG, POLE3, ITGAV, LRGUK, VAMP8, APOBEC3C, KIF13A, NOAZFP, TRIM35, VCX3A, CABLES1, KCNK3, MYOD1, DEFA1, WNT16, PDP1, ABAT, ADAMTSL2, OR8K5, PPIF, SEC24A, PGGHG, SNX8, OR10J1, PANX1, FGF6, ZNF609, WDR81, MAMLD1, INSL6, SPACA4, AKAP6, UBR4, PRTN3, RNF207, BEND5, PSMC2, ATOH1, GOLGA6L1, ANKRD30BL, ADAM29, LTK, CCL4L1, CASP4, MEIOC, FBXW7, CLPP, RBMX2, DNAJB7, LGSN, FKBP6, CEBPE, GCNT2, RFC3, THAP11, ZNF217, SACK1C, STAMBP, TPI1, FAM90A1, GINS2, THNSL2, CD164, ZC3HC1, PLP1, CCDC66, DDX6, IL19, COX11, YJU2B, OR10H3, MXRA8, MINDY3, SEMA4A, RASSF7, GIT1, SLC45A4, EIF3H, AR, DEFB103A
